Source: Rummagene, which extracts columns of genes from supplementary tables. Genes are given as human symbols even where the study used another organism, and not in the table's order.

Genes (405): AKR7A3, SRD5A2, LRRTM3, NGEF, PPP1R1B, BARX1, CDH2, ATP6V1B1, SYT4, NCKAP5, BPIFB1, CTNND2, KLK14, EREG, SLC26A4, ZMAT4, CEACAM8, BMP6, MUC6, ALOX15, PLPPR1, TSPAN1, KRT6B, CIMIP1, QPCT, PAX7, FOXI3, UGT2B4, MSMB, SLC14A2, GABRB2, TFF3, ETNPPL, TAC4, LEMD1, TMEM35A, MUC16, KIAA0319, RYR1, RSPO3, SPP1, SMIM24, MUC15, CLDN2, SPP2, PAEP, GP2, ENAM, C16orf89, INHA, BPIFA1, TDRD10, ZIC2, KCNU1, NOS1, RPRM, GGT6, TNS4, AQP5, PITX2, SYT12, PTPRH, HOXC9, POPDC3, RNF183, B3GNT6, HPX, AMBP, HOXC13, GRAMD1B, VIL1, PDIA2, TFAP2D, TMEM229A, DNAH9, PRMT8, CXCL11, C11orf16, KRT6A, CLDN10, SYCP2L, F2, ANXA8L1, COL17A1, KLK11, INSM1, C4BPB, IP6K3, CALCB, GJB3, FYB2, PLEKHG4B, DNAH12, SLC5A5, CYP4F3, ZNF114, CLCA1, UNC5D, SPRR2D, NTSR1, STUM, TRIM72, NTNG2, DDC, PCSK1N, PLPPR3, LMX1A, TBX18, KRT81, ARL14, LYPD3, CACNA2D2, PRSS3, RBFOX1, RHOV, GJB6, DNAJC12, TNNT1, PKP2, HSD17B13, FCER1A, ALPG, CRABP1, SLC16A14, BAALC, RNF186, LRRC10B, KCNH2, TTR, LRRC26, FGB, RIPPLY3, TSPAN11, ADGRF4, KLK12, ADGRF1, PLA2G10, TM4SF5, RIMBP2, CPLX2, SLC38A8, FGFBP1, GLTPD2, SPINK4, IL31RA, CSF3, C10orf71, TRPM8, CALB2, HOXC11, CAPN9, ITLN2, SYT2, WNT16, SRPK3, HOXC10, ALPP, PAH, MET, SRARP, SST, GLRA3, HCAR1, CDHR4, FOXQ1, ANXA8, OCA2, PLA2G12B, GALNT13, RFX6, DNAI2, SCG5, PCK1, CEACAM5, AGER, UGT3A1, NEURL1, SLC6A3, NR0B2, EYA2, MSI1, ITPRID1, SIX2, CACNG4, PGC, SCG3, SPRR1B, SLCO1B3, IL20RB, SALL3, GGTLC1, WFDC3, CST6, IVL, DMBX1, HGD, DACT2, CYP2F1, MYCN, CAMK2B, EGR4, BPIFB4, DKK1, SYT8, CRISPLD1, PPP1R14C, ADGRB1, THPO, SLCO4A1, PCSK1, NMNAT2, MYT1, PAK3, HABP2, CBY2, MORN5, FAIM2, KRT6C, XAGE1B, ZNF750, SACK1B, BPIFB2, MAP7D2, STPG3, PLEKHS1, HTR1D, KCNT1, USH1C, ELF5, SLC6A17, MAP3K19, PTN, TMEM132D, SOX2, RIMS2, CHGB, PPARGC1A, SLC6A20, KCNF1, SOX21, HHIP, HMGCS2, PHOX2B, RIMS1, ENO3, SERPINA4, SLC13A5, DLL3, GSTA1, SERPINB7, CGA, MS4A15, SLC46A2, CA10, WNT7A, MS4A8, IGF2BP1, KRT4, PCSK2, TENM1, NEB, FXYD4, TMEM59L, CFAP95, TMED6, ABCC2, VGLL1, IRX6, PRDM16, TEX15, CTSG, RGS7, CCNP, CRLF1, BPIFA2, LYPD6B, SCN3A, TUBB2B, SLC13A2, CRYM, TSPAN8, ZNHIT2, SPRR3, POU6F2, CRYBG2, LRP2, ASCL1, ANXA10, DSG3, IGFALS, GSTA2, NEUROD1, GJB5, ERICH5, KIF19, FGL1, TLL2, SLC7A2, TF, NPC1L1, KCNV1, FAM3B, YBX2, PAPPA, ABCC8, NCCRP1, NPW, ENTPD8, LY6K, UMODL1, WDR38, TRIM29, SEMA3E, FOXE1, WDR72, AREG, SLCO1B3-SLCO1B7, COCH, KIRREL2, PTPRN, GFRA3, CDHR3, PROM1, AGT, MTMR7, KRT14, TCN1, GABRA2, KRT16, PADI1, CDH3, SOX11, MUC5B, CALY, SHISA2, CXCL10, COL7A1, UPK1B, INSL4, GBP6, SCIN, COL25A1, ENPP3, EPHA7, SLC26A9, CPNE4, KCNE4, TBX10, SERPINB5, POU2AF2, PAX9, RHCG, IGFBP1, CEL, GNRH2, NYAP2, ZIC5, GREM2, CNGA3, PPP2R2C, HS3ST5, HOXB9, CHRNA9, KLK6, HHLA2, MEGF11, OBP2A, CATSPERB, CRISP3, ELAPOR1, ST6GAL2, PCP4, KLK13, ADGRV1, B4GALNT4, HEPACAM2, KRT17, CALML3, CLCNKB, SCN4A, CDA, LHFPL4, F7, C4BPA, GREB1L, HOXC6, GJB1, FOXA3, ECEL1, SPRR1A, GJB7, CCDC33, BMP7, SPINK1, SFTPB, CELF3, HMGA2, RET, CNNM1, CXCL14, FST, GPR87, CALCA, IL17C, B3GALT2
Column: CTM2-15-e70490-s002.docx-1-diff_C12

Genes (434): PCP4, SEMA3E, INSL4, SLC7A2, LMX1A, COCH, CA9, SLCO1B3, PENK, CALY, CD1E, PTPRT, VIPR2, C12orf56, SLC6A3, ECRG4, MAP7D2, NMNAT2, SMOC1, GP2, SYCP2L, CDHR4, CRYBG2, HMGA2, ANKRD34B, SLC7A11, FAIM2, CABYR, LEMD1, NKAIN2, TMEM59L, IVL, DMBX1, PDIA2, ALOX15B, RGS7, WNT7A, SLC6A11, TUBB2B, CHST9, BAALC, POU2AF2, TM4SF5, CACNG6, CDH17, SPP2, NEUROD1, COL17A1, TSPAN11, FOXE1, IP6K3, NPW, FZD10, WDR38, GAL, CNGA3, DLX3, SRPK3, ELAPOR1, NKX2-3, TRIM29, PAX9, CXCL14, QPCT, CALCA, SCGB3A1, TFF1, FXYD4, CHL1, IGF2BP1, HMGCS2, MUC6, ERICH5, LRRK2, CDH2, AMY1A, BPIFB2, PKP1, SFRP1, MET, SPMIP6, LRRTM3, SNTN, CEL, PDE3A, PPARGC1A, SLC5A5, RNF183, CYP2F1, CAPSL, GALNT13, EPS8L3, CALML3, AGER, ATP6V0A4, TMEM35A, SRARP, HPX, RPRM, PAH, CPNE4, MORN5, MMP28, UGT2B11, CLDN10, BMP6, CTNND2, LYPD6, CSF3, SLC6A17, SLC60A1, WNT16, ZNF114, MUC13, TEKT1, CPLX2, SYT12, HLA-DQB2, GREM2, RET, CGA, MAP3K19, SLC6A20, KLK11, WDR72, MTMR7, KCNF1, CLDN2, ERICH3, HOXB13, SCG5, ENAM, GLB1L3, RASGRF1, SYT13, BAAT, OBP2A, SCN4A, KLK14, DCDC2B, CKMT1B, GBP6, HOXC11, ANXA8L1, CACNA2D2, SHISA3, CFAP77, SLC1A7, HOXD10, CXCL10, TRIM72, LYPD6B, UMODL1, CHRDL1, CTAG2, FAM216B, FOXI3, HHIPL2, CIMIP1, SACK1F, PAEP, NCKAP5, ABCA4, VIL1, DNER, PLD5, TTC29, UGT2B4, ADGRF1, CST6, CPS1, BPIFA2, KRT15, GGTLC1, CTSE, B4GALNT2, CTSG, CCL20, RFX6, SLPI, INSM1, NEB, HEPACAM2, SCGB2A1, SLC7A10, TENM1, KCNU1, CALB1, SRD5A2, SOX11, F7, FOXQ1, ZNF385B, HOXB9, OCA2, HOXB8, KIF1A, ELFN2, STUM, CRISPLD1, NPC1L1, PCK1, KRT4, CRISP3, VGLL1, CELF3, PLEKHS1, PRG4, LHFPL4, USH1C, KLK13, MYCN, HOXC9, IL31RA, KCNE4, MYBPH, ZFP42, ATP13A4, RBFOX1, ZG16B, PHOX2B, DACT2, CYP24A1, TMEM130, LRRC26, MYEOV, C1orf87, ADAMTS8, CEACAM8, THPO, DUSP4, DEFB1, PPP1R14C, DNAI2, ATP6V1B1, ANKS4B, CDH3, HAL, TRPM8, KIR2DL1, CRABP1, SIX2, TLL2, STPG3, IL37, CCNP, TUBA4B, MUC5B, AQP4, TMEM229A, EYA2, ITPRID1, CEACAM5, FYB2, PCSK1, VEGFD, B3GNT6, MSI1, GPR87, SYT4, SLC51B, CD1A, FOLR1, DNAJC12, HGD, B3GAT1, S100P, SOX2, SCG3, ADGRB1, ZIC5, KIAA0319, DKK1, KIRREL2, CRLF1, ZBBX, FGL1, TSPAN8, SYT8, NTS, NWD1, TMED6, IRX2, TF, MYBPHL, OLFM4, CHRNA9, GLTPD2, GAS2L2, DLL3, KIF19, FCER1A, CACNG4, ZNF486, F2, TBX10, GJB3, PITX2, GSTA2, SPAG6, AMBP, ADH1B, DNAH9, CFAP52, DDC, SLC38A8, PI3, HOXD9, HHLA2, TFF3, KLK12, MYT1, TBX18, MEGF11, HOXC10, PTHLH, SLC26A4, FCGBP, GLDC, SHISA2, ENTPD8, SLC14A2, NTNG2, MUC15, SMIM24, MAB21L4, GABRE, TFAP2D, HNF1A, FST, SOX21, MS4A15, CDA, PIK3C2G, SST, FGG, KCNT1, KIAA0408, SCTR, CXCL11, WNT10A, TSPAN1, UGT3A1, AZU1, PLPPR3, C10orf71, YBX2, TNFSF11, LCN15, FGB, CBY2, PAK3, XAGE1B, FOXA3, BARX1, ECEL1, CAMK2B, LCT, FADS6, SLC16A14, CLXN, FSTL4, HOXD1, HCAR1, GFRA3, UNC5D, SPINK4, EPHA7, AREG, VEPH1, BPIFA1, SACK1B, CATSPERB, RYR1, ZMAT4, CALCB, HOATZ, CA12, MSMB, ETNPPL, AKR7A3, B3GALT2, ST6GAL2, HNF4A, IL17C, EREG, SCN3A, FGA, NYAP2, FAM177B, BPIFB4, ABCC8, ZIC2, ASCL1, LRRC10B, GNRH2, CGREF1, ROS1, HOXC6, ALPP, SALL3, CHGB, VGF, TESC, INHA, ANXA13, HOXC8, NEURL1, HHIP, DNAH12, B4GALNT4, MUC21, APOH, PAPPA, BMP7, CA10, ENO3, DNAI1, HOXD8, GPX2, EGR4, CAPN9, STC1, GNG4, HOXC13, C4BPB, ALPG, CLCA1, RNF186, LRP2, SCIN, GJB6, SCGB1A1, COL25A1
Column: CTM2-15-e70490-s002.docx-1-diff_C13

Genes (312): PCP4L1, KIAA0408, KRT16, USH1C, HSD17B13, LYPD3, SPAG6, PLEKHS1, HHATL, GJB3, ADAMTS8, ACKR1, IGFALS, HNF4A, MUC13, CIBAR2, GRIN2A, CCDC33, TEKT1, FZD10, FGA, PITX1, GRAMD1B, MAGEC2, SLC13A5, PLPPR1, PTHLH, MORN5, C4BPA, CHRDL1, SHISA3, CYP3A5, C6, WNT7A, MAGEA3, CXCL5, SLC60A1, ATP13A4, STUM, CDH17, GSTA2, PPP1R1B, KRT14, DKK1, STC1, KRT6A, UPK1B, TEKT2, TNS4, KLK12, SYT2, HHIPL2, GLRA3, F2, VEPH1, C11orf16, FAM177B, SLC6A3, IGFBP1, B4GALNT2, SLCO4A1, CGREF1, RTL1, HLA-DQB2, IGF2BP3, GABRA2, EPS8L3, WDR38, SCGB3A1, CDHR3, FXYD2, CEACAM8, PLA2G12B, DPP10, NWD1, PALM3, PRODH, CRISP3, GREM1, PKP2, CHST9, SERPINA5, PRG4, CHRNA9, HAL, BAAT, SCTR, CAPSL, AMY1A, HOXB8, CRYM, PTPRT, MMP12, MUC2, COL11A1, FBN3, GFRA3, ZNF486, UMODL1, SNTN, NOS1, LAMA3, TNFSF11, SERPINB7, HABP2, KCNV1, GREB1L, KLK13, CPS1, KRT17, KLK6, SLC6A17, BMP3, SLC7A10, STOML3, SFTPB, ADGRF4, RIMS2, ALOX15, HTR1D, OGN, NGEF, GGTLC1, DNER, PTN, TRIM15, TMEM132D, ZMYND10, DLX3, B3GALT2, CDH2, CFAP95, PLA2G10, ARL14, SFTPA1, AZU1, PIGR, CSAG3, MUC6, MUC21, DSG3, PLEKHG4B, AGT, DEFB1, ADH1B, COL7A1, KRT81, SOSTDC1, SLC13A2, PTPRH, NKX2-8, KLK11, IRX2, LRRC31, ZNF750, MS4A8, GRIK2, ADGRV1, TMEM190, AQP5, INSL4, APOD, CFAP52, MEGF11, SLC46A2, SLC1A7, PKD1L2, APCDD1L, C16orf89, IL37, TCN1, TRIM29, FYB2, KRT6B, IRX6, PI3, PCDH20, ANXA13, CYP24A1, MYBPH, ABCC2, CA9, SERPINB5, CDHR2, TDRD10, POPDC3, MAP3K19, ERICH3, MAGEA12, SPOCK1, ANXA10, CLCNKB, MAGEA1, CYP4F3, DNAI1, THBS4, RHOV, PRMT8, LCT, ANXA8L1, ALOX15B, DNAI2, GPR87, SACK1B, AQP7, TTC29, DNAH12, UNC5D, ANXA8, GNG4, TUBA4B, COL28A1, SOX21, IGF2BP1, GLDC, PROM1, HOXD1, ADGRF1, TLL2, LRRC10B, CA12, VEGFD, ELF5, SLC51B, VGF, PRSS3, TMEM59L, RHCG, TFF1, CD1E, RIMS1, SBSN, MS4A15, SMOC1, MAGEA2, FAM3B, DNAH9, UCN3, PCSK2, SPMIP6, HBA1, ZNF385B, SLC15A1, IYD, MUC16, SACK1F, TRIM31, CHGB, MAGEA6, PNMT, CRYBG2, TFF2, SPP2, GLB1L3, CHIA, NTSR1, LRRK2, FOLR1, CALB2, GGT6, FOXI3, KRT6C, HOATZ, MYBPHL, PPP2R2C, APOBEC4, TSPAN19, GAS2L2, C1orf87, MYEOV, DUSP4, PTPRN, SPMIP8, OPRK1, SCGB1A1, CFAP276, TMEM63C, ECRG4, VWA3A, CYP4B1, SERPINA3, CACNA2D2, KLK8, PENK, SLC7A11, MAB21L4, TMEM130, CIMIP1, DCDC2B, IL20RB, FST, PAX7, SERPINA4, ELAPOR1, TEX15, CFAP77, SFTPC, CNMD, SCGB2A1, CYP2F1, SLC26A9, NTS, RSPO3, MAPK4, KCNF1, ZBBX, KCNH2, PRDM16, FAM216B, APOH, FADS6, WIF1
Column: CTM2-15-e70490-s002.docx-1-diff_C23

Genes (40): ZNF700, ASS1, GRIN1, TGFBR2, COL7A1, ITGA9, CFAP144, SLC12A2, OVCH1, SPN, LRRTM3, DISC1, RNF112, ZNF704, RNF17, CAMK4, HMGCLL1, ITGA8, METTL26, ATP2A1, GOLIM4, ARHGEF10L, RTN4RL2, LRRTM2, ZNF709, TSKS, RAB40B, ATP2A3, RAB40C, REM1, GOLGA6B, GTSE1, LRRTM1, RAB40A, MYO3B, HIF3A, CAMK1, ITGA1, ITGA2, HAP1
Column: CTM2-15-e70490-s002.docx-2-mRNAs

Genes (183): PTHLH, CDCA3, PHLDA2, SNAI2, SPRED1, PSAT1, NDC80, ZWINT, G0S2, TMEM185B, MYEOV, THBS1, CDCA5, NRG1, STC2, HMGA2, OIP5, MAP3K9, FOXM1, CENPN, E2F1, FANCB, RBL1, LIF, DIAPH3, UFSP1, CAV1, TUBA1B, OTUB2, EXO5, DSCC1, MKI67, MT2A, EPHA2, ZNF367, CDT1, KRT81, FOSB, TUBA1C, CEP55, HBEGF, TCF19, H2AX, ESPL1, FBXO5, PLK4, CHAC2, SKA3, CLSPN, MCM5, EDN1, PLEC, TROAP, MCM4, SGO1, RAD54L, PBK, MCM2, AVEN, SKA1, PRR11, CDC20, GINS1, IRS1, CCN1, FERMT1, CENPF, CLN6, SPRY1, EGR1, CDC6, AUNIP, KIF2C, KIF23, BLM, GDF15, CIP2A, TNFRSF12A, CCND1, SLC7A1, EIF4A1, CENPM, ARHGEF2, FANCI, PLK1, DUSP5, CDCA8, NPAS2, S100A2, GTSE1, RAD51AP1, FEN1, CKAP2L, CENPA, SPRY2, HJURP, DUSP6, CENPU, PCNA, ZBED2, ITGA2, F2RL1, ENC1, MAFF, WDR76, FAM111B, NCAPG, KIF18B, WDR62, PKMYT1, NCOA5, TNFRSF10A, SPC25, JAG1, CDC45, CAVIN3, ATF5, EMP3, PHLDA1, ASF1B, MCM6, CCN2, IER3, NR4A1, DPF1, CCNA2, CDCA2, KIFC1, DTL, TOE1, AEN, CTPS1, UBE2C, DEPDC1, MYBL2, PDE9A, RRM2, SPRED2, MCM10, BRCA1, SHCBP1, LMNB1, EGFR, KIF4A, CCNB1, NUF2, KIF14, EXO1, CDC25A, FOSL1, GINS4, XRCC2, SAMD4A, TYMS, ADORA2B, EHD1, ETV5, E2F7, CHAF1B, NCAPH, CDC42EP2, PLAUR, CENPW, AURKB, GINS2, FJX1, BIRC5, SUV39H1, FOS, DKK1, F3, TK1, CDCA7, PLK3, CLCF1, PLLP, RECQL4, RAD51, ANLN, ETV4, LANCL2, KIF15, ESCO2
Column: CTM2-15-e70490-s002.docx-7-G12C_induced_Bulk_RNA_seq

Genes (24): PELI1, PCMTD1, A4GALT, SKAP2, C1orf21, RBPMS, AKR1C3, LFNG, MAP2, HMOX1, GAD1, GABARAPL1, KLHL24, KATNBL1, CYB561D2, DHRS3, POLR2F, GDF15, KLF2, FAM229A, CCDC80, SAT1, CALCOCO1, GSTA4
Column: CTM2-15-e70490-s002.docx-7-G12C_suppressed_Bulk_RNA_seq

Genes (357): MCM4, GJB5, IGFL4, FUT4, CDC45, NOCT, NCAPH, CXCL11, CDH11, XRCC2, ANGPTL4, JAM3, ACOX2, MAMLD1, ANK1, SEMA7A, MCM6, ARHGAP31, PTX3, SHROOM2, CX3CL1, TNC, CSF2, CENPF, GBX2, GDF15, KRTAP3-1, CDCA2, TOE1, CSF3, AGMAT, AEN, FOSL1, CIP2A, EPHA4, EIF4A1, CHAC2, UFSP1, ADRA1B, TICRR, INHBA, GPR3, MCM10, PLLP, SPRED3, SPRY4, INAFM2, CCNB1, FAM111B, MAP3K9, PCNA, KBTBD8, FFAR2, GTSE1, SERPINE1, EXO1, SLC16A1, CLDN9, CCN1, KRT23, NRARP, SPRY1, KCTD12, FOSB, CAVIN3, LANCL2, ACTBL2, ARNT2, ITGA2, UHRF1, CENPA, ZNF488, GABBR2, GFAP, NCOA5, ACKR3, IER3, ADAMTS1, SKA1, CLCA2, RAD54L, LAPTM5, ZWINT, KIAA1549L, DHRS9, THBS1, SPRY2, CHAF1B, CLDN1, BLM, EGFR, RAD51, CCL20, TMEM156, CDC6, TAS1R3, PLK3, BIRC5, ZNF367, ROR1, HMGA2, ST3GAL1, FJX1, CEP55, ADORA2B, RASD1, COX6B2, CHAC1, SHCBP1, FOS, FEN1, DUSP2, CALB2, IQGAP3, CXCL10, EFNB2, KRT81, POLQ, ANKRD1, CXCL8, KNL1, MCM2, MYBL2, BRIP1, EPHA2, GRPR, NR4A1, DIAPH3, PRR11, JAG1, PTHLH, TROAP, ADAMTS9, TOX2, DEPDC1, WNT7A, MT2A, DSCC1, F2RL1, CPA4, NTNG1, AVEN, CCN2, SPDEF, TCF19, ESPL1, PHLDA2, CDCA7, TK1, FGFBP1, KRT6A, EDN1, RRM2, NEXN, RAB37, DGKG, TMEM185B, TUBA1B, PDCD1LG2, CELF2, TMEM158, PAX5, CLN6, CYB5R2, MYEOV, HASPIN, FBN2, TGFA, BRINP2, SNAI2, KIF18B, FERMT1, CDH2, DLC1, DUSP4, PKMYT1, PPARGC1B, C3orf80, NAV3, NCAPG, CLCF1, PSAT1, CENPN, GINS2, EVI2B, BRCA1, EGR1, ARL14, WDR62, ADCY1, NHLRC1, FOXM1, IRS1, CXCL2, STC2, TLR4, ZBED2, H2AX, CDC20, CAV1, ISM1, NRK, HR, IL17C, CCNA2, NPAS2, ASB2, FANCI, S100A2, DKK2, FOXR2, PBK, PAG1, KIF14, CENPU, CENPW, RGS1, OIP5, CRPPA, HROB, LIPG, CTPS1, GEN1, CCL22, STC1, EMP3, DDIAS, PTGS2, SAMD4A, ETV5, S100A3, DSEL, CLSPN, ATF5, AQP1, HS3ST3A1, AREG, DPF1, MFSD2A, ATP6V0D2, G0S2, SPATA31H1, CCND1, E2F7, CDCA5, OTUB2, EGR4, CDCA8, TRPV2, PGF, KIF2C, ACTRT3, SLC2A3, WNT9A, RBL1, TNFRSF10A, SACK1A, UBE2C, MCM5, ELFN2, TGM5, KIF4A, CXCL1, CD274, PDGFA, MCTP1, E2F1, S100A5, DOK7, KRTAP2-3, CALHM3, KIF23, TNS4, KRT17, FZD9, APCDD1L, GPAT3, ERCC6L, ROS1, IL11, RECQL4, ETV1, CHSY3, ANLN, HBEGF, EREG, CKAP2L, PLAUR, PHLDA1, SLC7A1, ORC1, MKI67, B3GALT5, PRDM8, PLK1, AURKB, PDE2A, PLK4, IL6, MAOB, PDE9A, F3, KIF24, ST3GAL6, SHC3, CCK, SERPINB7, TNFAIP3, CDT1, AUNIP, FBXO5, LMNB1, GINS1, DUSP5, SPRR2F, SKA3, EHD1, SPRED2, SPRED1, GJB3, ADGRF4, FAM222A, SERPINB8, E2F2, ASF1B, FER1L6, CDC42EP2, HJURP, TNFRSF9, NRG1, DUSP6, TNFSF15, DTL, IL1RAP, SLC45A3, LIF, KIFC1, FOXA2, MAFF, KRT16, EXO5, NUF2, ALDH1A2, TUBA1C, TNFRSF12A, ENC1, CDC25A, PLEC, CYTH4, GINS4, EME1, SUV39H1, ARHGEF2, SAMD15, LONRF2, ETV4, ANGPTL2
Column: CTM2-15-e70490-s002.docx-7-G12C_induced_scRNA_seq

Genes (64): KLHL4, CENPM, CMPK2, CXCL5, UNC5C, ADPRH, CYP7B1, VEPH1, SLC2A9, CDCA3, NYAP2, FPR1, CCDC185, SYT8, WDR76, DKK1, PAX8, RIBC2, CENPI, GPR19, OAS2, CGB8, TNFRSF11B, EPHA5, TYMS, MAP1A, RAD51AP1, KIF4B, ITGBL1, AOX1, MTNR1A, GBP6, UCN2, PCDHAC2, CHADL, CHRNA10, SLFN12L, FANCB, MT1G, POMK, SPC25, NCF2, ESCO2, CCL26, DMC1, TRHDE, KIF15, LCK, NPFFR1, SGO1, ODAPH, MYH15, CALML5, NEIL3, ANO4, SHISA3, ARSI, COL16A1, ZNF729, MUC13, CCDC87, VIL1, C9orf43, NDC80
Column: CTM2-15-e70490-s002.docx-7-G12C_induced_scRNA_seq_1

Genes (310): SMTNL1, MAP2, DACT3, SKAP2, DLL1, C1orf21, SPP1, RNF39, CASKIN1, SIGLEC15, RAB6B, SMAD9, RBMS3, RAPGEF4, RGS6, CHIA, AHRR, RNF175, CLEC2B, CD7, AKR1C3, CYP1A1, NXNL2, KCNH2, ANG, NAT2, ERO1B, PLEKHS1, DAPK2, ATP1A2, GDF15, PI15, CCDC80, CYP27A1, PIK3IP1, KDR, CD200R1L, RORC, HMOX1, OLFM2, CLEC7A, SLC1A1, ATP13A4, BMP5, NTN5, PDK4, YPEL1, HBG2, C17orf107, BCL6, ZNF534, CFI, SLCO4C1, SCARA5, LEAP2, RDH12, FGF17, CACNB3, HSD17B3, PCMTD1, FCGR2A, TTC39B, POU2AF1, AKR1C1, SOX5, IL36G, GABRB2, ST6GAL2, P2RY10, VSX1, LRRC36, DCST2, PIP5KL1, NCMAP, PRKCG, GPR162, SLC44A5, YPEL2, RPRM, SPEG, HSD11B2, ELF3, NLRP12, ADH1C, ALPK1, C1QTNF3, SHC2, GAD1, DZIP1, CALCOCO1, ZNF486, HES7, PPARGC1A, SLCO2B1, LDLRAD1, GABARAPL1, CSPG4, EPHX2, CCDC33, RNF225, DNAJB13, KATNBL1, RBPMS, TMEM176B, CYP2B6, CALCRL, CYB561D2, SRRM3, TNFSF10, FAM131C, SLC29A4, IMPG1, ATP8A1, PLIN5, CYP2C9, SLC40A1, PKNOX2, RASSF4, CACNA2D2, TRIM31, GSTM2, PARM1, TXLNB, DCLK1, SPRY3, ARL15, CAPN12, PELI1, BMP3, ELMOD1, A4GALT, GRIN3B, NOS3, GPIHBP1, GABRA2, UPB1, RBM44, TMC1, BMF, CHI3L2, DNAJC12, NRXN3, HAPLN2, AMTN, ARMCX2, WDR86, ASAP3, CD86, OR52N2, NFE2, GRAMD2A, SAXO4, FAM171A2, TMEM8B, CD72, OLFML2B, LCN12, TMEM178A, MEGF10, MMP7, LRRC4B, RCAN2, KCNJ11, TOX3, NIPSNAP3B, FYB1, CA3, ENPP5, DUSP19, SLC26A7, N4BP2L1, FOXP2, KISS1, BTN3A3, NR5A2, CATSPERG, MUC20, LEMD1, ERBB4, HSD17B13, TUBB2B, PALMD, AKR1C2, ACSM6, SULF1, GRK3, CYP4B1, ANKRD29, GPR155, SYTL5, CDH5, RARB, POLR2F, PLEKHH2, KNDC1, LCNL1, CYP26A1, COL4A3, ANXA10, NAT16, MUC15, GSTA4, LRRC32, CNR1, ALDH3A1, SAT1, HBB, STON1, UNC5CL, GDPD1, SELENOP, VAV3, SPMIP8, SGK2, RHBDL2, SH2D3C, PLSCR4, COL21A1, LRRC4, SAMD11, FSTL4, CYP24A1, DMGDH, HSD17B14, CYBRD1, ARMH1, MUC4, NKAIN3, MFAP2, RPTN, TMT1A, GSDMB, LDHD, POU2AF3, STK32A, PLXDC1, CMBL, CLEC1A, CHST9, HNRNPU, PDGFRL, S1PR1, FPGT-TNNI3K, KLHL24, PRAM1, C10orf95, CACNA1F, PRR36, TDRD6, ACSS1, ATG9B, ADAMTS2, TF, ICAM5, CLEC2D, UPK3A, SLCO2A1, PTGDS, OR2H1, GCNT3, GIPR, SLC19A3, LGSN, QPCT, CLVS1, FAM229A, LFNG, KLF2, CD79A, TAFA2, NRCAM, GPR37L1, IL33, SEMA3E, CPNE4, TMPRSS2, SNAP91, DOC2A, CXCR3, TMOD1, CCDC146, CCN5, SAA4, VTCN1, AMY2B, ANGPTL4, ST6GALNAC3, AGR3, TBC1D26, HCAR2, TCP11L2, LEFTY1, VNN1, MATN2, DNAI7, DACH1, CYP39A1, TCEA3, CERS1, BCO1, TBX4, AMN, CLIC5, AURKC, SLC25A29, ATP10B, TP53INP1, SLC25A27, GRAMD1C, DHRS3
Column: CTM2-15-e70490-s002.docx-7-G12C_suppressed_scRNA_seq

Genes (44): TNS1, ADCY10, AXL, ZNF618, TBX2, PAPPA, SNAI1, SIRT4, GPIHBP1, KCNQ2, FBN1, SLC52A1, CHAC1, IQCN, CCDC85A, IFNAR2, FAM13C, SDC3, CARMIL3, MSRB3, ADAMTS13, FBXO32, ENTREP2, CD74, CST7, TPST2, TPPP, CCN1, PLEKHO1, CTNND2, SARM1, EPHA3, FZD2, MYCBPAP, TNFRSF8, AHRR, KLRC3, OPRL1, P3H2, KIF6, TFEB, SYP, IL1R1, NEXN
Column: CTM2-15-e70490-s002.docx-9-Gene_BRG1

Genes (41): CAMP, CASKIN1, ART5, TOGARAM2, SCUBE1, MUC4, SCUBE2, NRN1L, PSG1, CNDP1, COL4A3, FCN3, MAF, DTHD1, PNMA8B, LGALS7B, FGF17, SIGLEC1, ZBBX, ATP10B, DOK5, AMY1C, RGS11, FOXN1, IP6K3, ADGRF5, CD200, LINGO4, LURAP1, TLR9, NKAIN4, CAPN6, KLHDC8A, PRAM1, CDH6, RASGRP2, CATIP, FSTL4, COL25A1, EGR2, KCNJ4
Column: CTM2-15-e70490-s002.docx-10-Gene_BRM

Paper: PMC12481212
